Source: Rummagene, which extracts columns of genes from supplementary tables. Genes are given as human symbols even where the study used another organism, and not in the table's order.

Genes (12): CLEC16A COL11A2 CUX2 DCDC2 GPSM3 LRP1B MOGS NOTCH4 POU6F2 TSBP1 TYR USP8
Column: pone.0012236.s004.doc-0-Gene_Symbol
Caption: all genes containing associated SNPs showing signs of recent positive selection is included in **Table S2**  In order to produce an inclusive list of all disease associated SNPs that have recently undergone positive selection, all associated SNPs (p-value <0.005) having both a rank normalized LRH score below 0.05 and an iHS score greater than 1.645 (representing the 95th percentile in both LRH and iHS) are shown. SNPs in linkage disequilibrium with the SNPs appearing in these tables were not listed.(0.16 MB DOC)  Click here for additional data file

Genes (6): FTO GBF1 MCF2L2 POU6F2 RGS6 SLC44A5
Column: pone.0012236.s004.doc-1-Gene_Symbol

Genes (7): ANK2 CCNY MCF2L2 POU6F2 R3HDM1 TNKS WLS
Column: pone.0012236.s004.doc-3-Gene_Symbol

Genes (5): C6orf47 GPSM3 HLA-A SRBD1 WWOX
Column: pone.0012236.s004.doc-5-Gene_Symbol

Paper: PMC2923198
